Paper: PMC9912024
Source: Rummagene, which extracts columns of genes from supplementary tables. Genes are given as human symbols even where the study used another organism, and not in the table's order.

Column: MSB-19-e11084-s003.xlsx-BioID2_HA-Gene_names
Caption: samples were compared with their Sbh1 control counterparts to find high‐confidence protein identifications (Dataset **EV1**)  Dataset EV1  Click here for additional data file
Genes (5): EMC1 EMC2 EMC4 IGH MMGT1
